Source: Rummagene, which extracts columns of genes from supplementary tables. Genes are given as human symbols even where the study used another organism, and not in the table's order.

Genes (7): FGFR2 FGFR3 FGFR4 KDR MET PDGFRB TGFBR1
Column: main.nxml-Table_11-Protein

Paper: PMC11325367
